Gene lists read by software from the paper's tables and supplementary files (Rummagene). Names were converted to human gene symbols, whatever the organism studied; row order is not kept.

Genes (11): EZH2 FUS HRAS IGF1R KRAS MET MYOD1 NF1 NRAS PIK3CA TP53
Column: fonc-15-1545896.nxml--Biomarker_1

Paper: PMC12141292
